Paper: PMC9647983
Gene lists read by software from the paper's tables and supplementary files (Rummagene). Names were converted to human gene symbols, whatever the organism studied; row order is not kept.

Column: 40246_2022_Article_420.nxml--Gene
Caption: variants (76%) occurred in HCM, 12% occurred in DCM, 8% occurred in ARVC, and **4**  Rare noncoding variants identified in regulatory elements of definitive cardiomyopathy genes in the case-control analysisLMNATNNT2RBM20BAG3DESTNNC1DSPPLN
Genes (8): BAG3, DES, DSP, LMNA, PLN, RBM20, TNNC1, TNNT2
